Paper: PMC13111265
Gene lists read by software from the paper's tables and supplementary files (Rummagene). Names were converted to human gene symbols, whatever the organism studied; row order is not kept.

Column: DataSheet2.xlsx-S2-gene
Genes (27): A4GALT AADAT AADACL3 PRXL2C AANAT A1BG AADAC AAK1 AARS2 AARS1 AAMP AASDH AADACL2 AARSD1 A2M A1CF AADACL4 AAGAB AARD A4GNT AAMDC A2ML1 AAR2 AACS A3GALT2 AASDHPPT AAAS
